Gene lists read by software from the paper's tables and supplementary files (Rummagene). Names were converted to human gene symbols, whatever the organism studied; row order is not kept.

Genes (5): DAPP1, EPHB2, LEKR1, PPP6R3, ZBTB4
Column: ehp13838.nxml-Table_2-Nearest_gene

Paper: PMC11218700
